Gene lists read by software from the paper's tables and supplementary files (Rummagene). Names were converted to human gene symbols, whatever the organism studied; row order is not kept.

Genes (31): PUM2, GRIA4, CACNA1D, SLC9A6, C1QL1, CYFIP2, GRIA3, PCMT1, GRIK2, GRIK1, HTR2C, TMEM63B, CADPS, AZIN1, COG3, ADARB1, SON, GRM4, FLNB, APOB, GABRA3, NOVA1, DACT3, KCNA1, IGFBP7, UNC80, GRIA2, TSHZ2, COPA, BLCAP, FLNA
Column: gb-2014-15-1-r5-S1.xlsx-supplementary_table_1-gene; gb-2014-15-1-r5-S1.xlsx-supplementary_table_4-gene
Caption: recent RNA-seq studies of both human and mouse. This dataset contains a total of **1**  Additional file 1: Table S1Additional information on the ESS, including human and mouse coordinates, year of publication, if they were found using next generation sequencing data analysis and molecular type of SNPs found in this position. Table S2. Additional sites that were found to be conserved by UCSC liftOver. Table S3. Editing profiles for the ESS in rat, cow, opossum, and platypus. For each organism we provide the matched nucleotide, number of A + G reads, and editing levels. Table S4. Editing levels among 16 Human body map tissues. Table S5. Enriched GO terms in the ESS. Table S6. Human editing sites which harbor ‘G’ in mouse genome. Table S7. ESS sites that were found to be edited in zebrafish; coordinates are in Zv9/DanRer7 genome version. Table S8. Sequence conservation among mouse, dog, opossum, chicken, and zebrafish. Table S9. Editing levels among 16 Human body map tissues for human specific sites (deleted regions in mouse). Table S10. List of all non-conserved non-synonymous sites. Table S11. List of predicted complementary region for each site in the ESS  Click here for file

Genes (30): FLNB, PUM2, CADPS, DACT3, COG3, GRIA3, ADARB1, KCNA1, SLC9A6, CYFIP2, UNC80, IGFBP7, NOVA1, GABRA3, GRM4, CACNA1D, GRIA2, TMEM63B, GRIK2, GRIK1, COPA, GRIA4, PCMT1, FLNA, HTR2C, TSHZ2, AZIN1, BLCAP, C1QL1, SON
Column: gb-2014-15-1-r5-S1.xlsx-supplementary_table_3-Unnamed_2

Genes (2027): LEMD3, RASSF8, RAPGEF6, KCNIP3, DMTF1, CPT1A, ATF6, GRIK4, WSCD2, GLUD2, SNRPN, CALB1, MAPRE2, CNTN2, FBXL16, CXCL13, CLSTN3, SAFB, OLFM1, SERPINI1, MSRB3, SH3RF3, HPS4, C14orf132, RALGDS, KLF12, FSTL4, ARHGAP24, ZNF573, COXFA4, ZNF362, C8A, CAMK2A, GPN2, CALU, RGS7, SLC4A4, OXCT1, THAP8, SLC38A3, ATP10B, PYGM, NDUFB11, SHTN1, PACSIN2, SLC2A8, TMTC2, CCR5, TOX2, SREBF1, ATAD1, PIGF, TRUB2, MAVS, NIPBL, SRGAP1, MORF4L2, TTC16, CSPP1, PDK1, EDIL3, RNF7, KCNIP4, ASAP1, TFE3, DOCK2, OPCML, DOCK9, ANKRD36B, DLGAP4, VSNL1, SIN3A, PARD6G, DPP6, ARFGAP2, PKHD1L1, MICU2, TBC1D24, SRBD1, PITRM1, PXMP4, IFT52, CSRNP3, RALGAPA1, ANKMY2, POC1B, GPHN, ZBTB44, KALRN, C10orf90, RLF, PLCB1, PIK3CA, LPL, MARK3, WNK1, EFHC2, NHERF4, NIBAN1, VAC14, DGKG, PPP1R12C, ARHGEF12, ALG14, FRMD4A, EPDR1, CERK, ADARB1, SPEN, TRRAP, FAM78B, CHM, CPEB1, PPCDC, PRKCA, DYRK4, EMC1, ABR, SCRN1, NKAIN1, ADARB2, MCAT, GIGYF2, ABCG4, GPD2, RNF112, ANO2, SPIDR, PRLR, MPP1, TPM4, ZNF814, PICALM, PLEKHG7, HS3ST1, MEIS1, CYP4F3, SIK2, HTRA1, RNASET2, CTNNA2, MED15, NYNRIN, WARS1, GAS7, HOOK3, RORA, RBMS3, SEC24D, PROM2, AQP11, ARID1A, LRRFIP2, RAP1A, XKR7, LMTK3, SIRPA, NSG2, ELP2, FADS6, TXNL4B, ATXN7L1, SLC38A6, COPA, TRIM22, ARHGEF10L, BLCAP, CACNA2D2, DAP, F3, STMN3, DZANK1, CAMKK2, CERS3, UBA1, FHOD3, PCDH12, AHI1, XKR6, IARS2, HOMER2, PTER, CPE, MCPH1, C15orf40, LGI1, PTPN14, TRERF1, JMJD1C, LRRN1, ITGA6, RYR2, CABIN1, OPTN, DVL3, ARHGAP15, CCDC85C, GPR39, UIMC1, CABP1, ADAMTS8, CBLB, LRRC37A2, TRMT13, MRTFB, SEMA6D, MICAL3, RAB11FIP4, SIDT1, KCNQ3, TMEM108, KIF17, ZDHHC2, ZC3H12A, MAPK10, C1QA, ARMH3, TSHZ2, ERCC4, NUDT16, VANGL2, MYH7B, CDS2, LTBP4, DNAJC27, LRRC37A, RSBN1, ATOSA, CD164, DENND2A, OTUD6B, AHDC1, ZNF275, RANBP10, CEMIP, PDZK1, ETV1, TAF15, SUSD5, DCAF13, IMMP2L, GABBR2, DAB1, ATL3, CC2D1B, PTPRN, ZNF644, AFTPH, GSTM5, FBXL4, C1QTNF9B, ABHD5, GNB4, VSTM2L, PIK3IP1, DBF4, KIF14, CSRP2, GOLGA8A, ALX1, DLC1, CHST14, JAML, KLHL26, CRTAM, GPR149, PTDSS2, FAM216A, UBR2, TCF7, VWC2L, CDH15, OTUD5, TEF, OLFM4, IKZF3, USP43, CA4, DCDC2, VKORC1, BABAM2, ARHGEF11, SKIC8, TBC1D32, KAT6B, DDX46, SRPK2, ATP9B, OR4E2, BICDL1, TUBA1B, HSF5, SGSM3, SCD5, CCNJL, PPM1G, BCR, KLHL42, ZNF28, HAPLN1, GOPC, ARVCF, CKM, ATOX1, ENTREP2, NEDD4L, SASH3, KCNAB3, ETV6, CXorf65, TICRR, CLK4, ATP1B1, SLC66A3, CNRIP1, TOP6BL, MCOLN2, ANKRD27, CCSER2, SYNE2, LTB, SAMD12, STK35, OVOL1, AHCYL1, WDR41, TCEAL1, PGAP3, IMPA2, NEK7, TPM2, GNB1, MTUS2, CAP2, LRRC20, MKNK2, TOR1B, USP9X, RC3H2, SLCO3A1, CPSF6, USHBP1, CSGALNACT2, FER, SFXN2, SLC39A11, CADM1, GLUD1, GRIA1, ISCU, FOXP1, BLVRA, BLOC1S2, PRMT9, APAF1, NSUN3, WHRN, STAU1, ZSCAN25, SNX6, TET3, ADD2, LIAT1, DLD, RNF157, MYL12B, VPS37C, SLC9A5, ZNF233, RBM25, TXNDC15, GDAP1L1, GDPD5, CORO2B, LRIG1, FTO, SORBS1, CFAP90, CAMK1D, CTNNBL1, SGCE, PGLS, CACNG3, FAHD1, SMAD1, FLNB, SUCLG1, IRAK3, PDE2A, BCO2, TNRC18, STARD3NL, RABEP1, CSRP1, COL27A1, XRCC2, GALNT17, SYTL1, RNF213, PLAGL1, DOCK1, COG7, PRKN, VTA1, C4orf36, RXRA, PDE5A, ARID3A, GALNT14, PAM, DNAJB2, TRAF6, FAM81A, ALS2, ACP7, OSBP2, MNAT1, LDB2, GGA1, TECPR2, ERC1, MNT, NUP50, SLC38A12, DHRS3, STEAP1B, NECTIN3, CDH4, OTULINL, MLYCD, ITGB8, TCF12, CCDC122, SORL1, ERBB2, SPATA6, MID1, PLEKHG1, TTC7A, NECTIN1, KIAA0825, ARAP1, SLC35A5, HIPK3, FAM169A, PDE1C, CDK14, SUSD4, CAMTA1, TPCN2, CTBP2, SGPP2, GNRHR, OSGEPL1, KIF20B, NRXN1, NRSN2, WWTR1, SORBS2, GRK5, SSR1, FARS2, PLCB4, MRTFA, GDF9, ARHGAP17, DNM1L, OSBPL3, GCFC2, ZMYND11, TSKU, LARGE1, MEGF10, PDCD5, CCSER1, KLHL29, RNF220, MYOC, N4BP3, EPC2, ABO, TMEM181, WDR97, KCNN3, FBXO11, DMAP1, RNH1, DDI2, CABP4, OR10K2, RESP18, METTL14, FGF12, SEC14L4, TNR, PKM, MKNK1, MARCHF6, HEPACAM, PURB, ZNF775, SLAIN1, SLC38A2, CERS6, DENND6A, MAPKAPK2, LCN15, OAZ2, KLRC1, CERS5, CA10, TP53I13, SYNPR, NAGPA, CCDC18, KIF19, ATG5, CMSS1, NECAB2, NUMA1, MRPL39, TAFA1, GTF3C3, GATAD2B, TNPO1, UNC5D, KIAA1549L, NUP62CL, FOXK1, RAD54B, BRPF1, ACTN2, ATRNL1, PCDH9, HTR2C, HLA-DQB1, LMTK1, PPP1CB, AKAP13, GMDS, DIPK2B, PRPS2, AEBP2, ZNF564, PGK1, CPEB2, LRP1B, MCTP1, TBC1D22A, SPINT2, STMP1, MEGF11, GLRX3, BCL11A, ADK, MS4A7, ARG2, SHISA9, ABCA5, FKBP5, SPOP, NUDT22, RALGPS1, CMPK1, KCNB1, MGAT3, BPHL, ENO3, RCAN1, GM2A, PGM3, GCDH, KCNC1, FHL1, CASD1, DPH1, GRM4, MICAL1, CDH22, NAA20, PPM1H, NR2E3, DIS3L, CACNA1I, XPO7, GLI3, LRSAM1, KCNB2, DLGAP1, ADGRG5, PTK2, BCL2, TYRO3, B4GALT2, TSPAN9, SOX6, SYDE2, SYNPO2, ITPKB, ARHGEF9, VEPH1, MAP6, NIBAN2, KLHL41, WWP1, C2orf81, PSD, SEC62, ZFHX3, NDP, INTS10, APBA3, SLC44A5, FBXO34, DOCK5, ACADM, DACT3, PCNX4, NDUFB5, HSF2BP, PGBD5, MED19, MAPK14, STXBP1, MAST3, EIF5AL1, CPLX2, APBB1IP, NRCAM, ATP2A1, LRR1, WDR72, KIAA1755, DNAAF10, DBN1, SLC9A7, SREBF2, SLC4A8, SMIM14, PTPRM, TPM1, CCDC77, LHFPL3, FITM2, CDK19, MOB3A, TAF1L, MALT1, OGFOD2, VPS53, PDXP, FCHSD1, CCDC88B, STK3, FMN2, IL17RD, ANKRD44, CLN6, ELF1, UBAP1, SLC26A6, PDS5A, CDK5RAP1, EEA1, GADL1, SPTBN2, SVEP1, MCM6, MEX3C, GMEB1, EML5, ZFAT, LMBRD1, PAX8, GK5, KEL, IRAK2, EMP2, ZNF623, SETBP1, LRCH1, QRFPR, CACNB4, EXTL2, CUX2, PPHLN1, FLRT2, EEF2K, NOS1AP, EBPL, STARD3, HEXA, TFDP2, ZNF385D, LMF1, FAM13B, KIF4B, GLP2R, CNTFR, ST6GAL1, GRK3, ARFGEF2, RAP1GAP2, EEFSEC, DSCAML1, ELOVL5, GRIN2A, DMD, MIB2, PKP4, BTG1, ADAM10, ANPEP, DCTD, SYNE3, NEDD9, DYNLRB1, DLG4, AKAP9, PITPNC1, ZNF2, AGA, USP35, SLC12A6, SLC23A2, PRUNE2, ANKRD17, ALPK1, PHC2, CSNK1E, PSMA5, TIAM1, ALOX5, CASZ1, AFF1, ADAM20, CNR2, SLC25A26, DRC4, SIL1, TFEB, PTGR3, ATRN, ROBO2, NCAM1, TRIM33, ARID3B, NELL2, DENND4A, PARP11, ZNHIT6, NRXN3, CDH18, TXNDC11, SND1, ABCB7, R3HDM1, DCLK3, CIAO1, BACE2, NUDCD3, PLSCR1, MAP3K5, AACS, SLC12A1, KCNK12, TMOD1, ERRFI1, NIM1K, GOLGA2, ADNP2, MECOM, SCAMP1, PBX4, LGALS9, SLC25A12, MCCC1, SYN1, TPX2, CD44, SLC12A8, EXT1, TNRC6B, CXCR1, RTF1, HDLBP, ARHGEF37, POLR2J2, STT3B, PBX3, LDLRAD4, PKIG, MSS51, GLDN, AQP1, PLBD2, SEMA3F, PREX1, ADRA1B, PRPF8, RAF1, CNR1, PDE1B, CADM2, GIT2, KIAA0753, ECE1, TMEM106A, AKR1C3, MRS2, CYP46A1, CAMKK1, SERAC1, PLEKHA6, PDZD2, ME1, C1GALT1, RPS4X, AIFM1, ASCC3, STIM1, ANKRD55, SLC24A2, GMFG, ARHGEF4, CELSR2, BCL2L1, PIGO, SLC35D4, MAPK13, GXYLT2, ATXN10, SIPA1L1, NAGK, RHOC, HIF1A, B4GALT1, IGFBP3, PEPD, ADGRB1, H2AC20, COBL, CACNA1C, RPA1, SGPP1, IL1RAPL1, PRSS53, CTCF, IGFBP5, RBFOX1, ACTR3C, LNPEP, HYCC2, ARHGAP6, MORC4, SYNRG, CFAP52, DEPDC5, PARD3B, TESPA1, ELOVL7, HSPA4, CRISP2, AREL1, NUTF2, RBM41, TMEM51, CPPED1, MYBPC2, DYNC1I1, CLIP4, SPATS2, ATP2B4, ROBO1, IFT122, NTAQ1, YAF2, NFAT5, ATP4A, VTI1A, NCOA6, RPS6KA2, ITPR1, CDH12, GOLGA3, CLASP2, ZCWPW1, MAN2B2, LIMS2, RIOK3, KLC1, ICMT, MAP4K3, USP53, SEMA4B, SGMS1, AGGF1, LASP1, ADAMTS14, PLA2G4C, SEMA6A, SUCLG2, SPTSSA, TMEM67, STARD4, FHIT, PVALEF, SLC25A45, ZNRF1, SELENON, SCFD2, LHFPL4, KCNMA1, TCTN3, CABLES1, GSAP, TAF8, PPP1R16B, ASS1, GMPS, ZNF160, KCNV2, ITGA2, CIITA, ALDH4A1, COL22A1, ZBTB20, TULP4, ZFAND6, SCN3B, NEUROD1, IQGAP1, VEZF1, CHMP1A, ZBTB16, ESF1, GRIP1, TOP3B, HUNK, PCDH11Y, CDC42EP4, PID1, RBFOX2, LMNA, PTPA, CDH6, PDCD7, SLC30A5, RALGAPA2, SORBS3, INTS1, RNASEH2A, NALCN, SMG6, SEC16A, GUK1, NR4A1, C1orf94, QSER1, FN3K, RALGPS2, ATG7, GOLGA7B, TMEM38B, GPATCH2, PAPOLA, SLC39A8, CCDC97, OLR1, ITGB3, EFCAB13, DCAF8, AFF4, WBP2, ATG13, PAK1, SLC30A6, ERI3, AFG1L, ZFYVE28, ZFAND3, FAM162A, GABARAPL1, RMDN3, ZNF582, GRIK3, CCDC112, CA5B, SLC52A1, KAZN, NUCB2, RALY, SERP1, PSMA2, SULT1A2, LMAN1, CYRIB, CAMK1G, TMEM106C, RCAN2, TPK1, ITGAV, AVEN, PLXDC1, AGPAT4, NTRK3, DTX4, PDE4D, SNX29, CCDC34, MRPS15, FGF9, ZNF75D, ZRANB3, RHBDF2, IL9R, EFCAB5, KREMEN1, TMCC3, ASIC2, MEF2C, SEMA4D, ASPSCR1, SLC25A14, RALGAPB, IQSEC1, DUOX2, PRMT1, TMEM266, PNMT, CNTN4, MTMR3, PLCD1, TDRD1, SOHLH1, LRP8, TLR5, SPAM1, PCCA, TM9SF4, UPRT, EPB41L2, KCND2, XRN1, NTNG2, DPH5, DEF8, ZFPM2, LGR4, FSIP2, ACTA1, EXOC4, EVI5, ADCY9, UMPS, PRKCB, PPRC1, SLC36A4, HDAC11, MORN4, NDRG4, SCD, VAMP5, DERA, RMDN1, RAD51AP2, VWC2, PGAP2, RAPGEF2, LNX1, ZNF417, EEF1G, CTIF, SSTR2, GPM6B, DGUOK, MYL9, PTPRT, EPHB2, NEGR1, PEAK1, UBE3A, NSF, ADCY5, RASAL1, CABYR, SHROOM2, GRIA3, PEBP4, QSOX2, SOX21, NRIP3, HNMT, EXOG, NR1H3, LRRC28, BFSP1, COL13A1, FBXL20, IGFBP7, PNISR, FFAR4, CD109, TBC1D2B, MAST4, SHPK, IFFO2, TET2, ASTN1, NXF1, B4GALT4, CPEB3, DEPDC1, ACE, TUBA1A, SPP2, ZNF385A, RNF149, MLXIP, ATP8A2, ZNF438, RNF185, ZBTB46, NOP58, SMYD3, PPARGC1B, ITPRID2, USH1C, TSPAN4, TMEM138, TBC1D14, ARMC9, CLIP2, MARCHF1, MPDZ, SORCS1, EFTUD2, NAV2, TMEM245, GPC6, FNBP1, GPRASP3, HMBS, ARHGAP45, ORAI2, MCM3AP, FRMD4B, RPAP1, FLI1, PPA2, PSD4, DENND1A, PEAR1, NLGN1, SEMA6C, GSR, ZNF440, EPG5, MINDY1, CNNM4, PAK3, ARID4A, MECP2, C18orf63, SPECC1, PDCD2, CHCHD5, TPPP, AKIRIN1, DSTN, MRPL30, SMCO4, SUN1, TARS2, RHCE, NFAM1, LYN, HAAO, DAAM2, TM4SF1, CPLANE1, KCTD13, FOXN3, NLRC3, CSTF1, TMEM165, IDS, DMXL2, ENOX1, EXOC6, CACNA2D1, PHLDA3, ICE1, ZNF506, BSG, VPS39, ALAS1, QKI, NGEF, ZNF235, CLDND1, C17orf67, SCAI, MACROD2, DLGAP2, RBM3, SRP19, FGF14, HSP90AA1, BCAS3, PJA2, DNAH3, KCNAB2, SDHAF4, THSD4, REEP1, GLIS3, FASTK, UCK2, MED13, ZNF385B, DIS3L2, CALM3, PCGF5, DCAKD, RBM6, CIZ1, DPP9, PTPRJ, KCNIP1, CDC16, RXYLT1, RNF24, TRAF1, TYW1, TENM4, OR1L3, ZKSCAN1, MIGA1, GPM6A, ATP9A, MSRA, EFNB1, STYK1, APOD, KCNQ5, EXPH5, CACHD1, GON4L, TIA1, STK17B, MYO1C, PIP4K2A, SLC9A8, NKAIN2, PTK2B, MDFIC, PSMD9, RPL36A-HNRNPH2, APOLD1, SYBU, MTCL3, SPATS2L, ZBTB1, PLPP3, IVD, TRIM36, GLCCI1, RABL6, LRRC41, LRFN2, MRPL23, AOPEP, PRKCH, P4HA1, GRIK2, SCP2, PHIP, CILK1, SLC38A1, DLAT, STK4, CNTNAP2, SON, HVCN1, TRAPPC8, CACNA1A, TFG, MGST2, BTAF1, ASIC1, METTL5, LRRC8A, PTPRE, SSC5D, ADGRA3, HS6ST3, BHLHE22, DDX24, LSG1, ANK3, UQCC5, RBP2, ALPP, CALML4, FBXO38, UNC45A, ST6GALNAC5, PTPRN2, TANC1, HBEGF, CHN2, NOP53, ACSL1, HERC4, LILRB2, AUNIP, GSG1L, SCRIB, PLSCR4, STRN4, CNTNAP4, HPS1, SH3KBP1, OTUD7B, ADA, TSPAN14, YAE1, MAMLD1, KIAA0319L, SNX27, PRR11, HEATR3, LGI4, CHSY3, DCAF10, SYN3, ARNT2, KMT2C, FAM13C, ADAM32, GABRB1, MAN2B1, ATP11C, HLX, IGF1R, ZNF154, SSH2, ZIC1, HIF3A, REPS1, NOTCH2, HS3ST4, ZNF638, CACNA1D, PAPLN, TRPM7, RAB12, WDPCP, AKAP6, XPC, HHIP, VRK1, MYL11, SMC1A, TTC7B, ECT2, PTH, PRRC2C, SHOX2, PLCL1, STARD13, CADPS2, PCNX1, ST6GALNAC2, RNF123, DUSP22, PTPRO, MRPS22, SYNPO, RANBP17, SDHAF2, MAGI3, WDR59, ADAM11, WARS2, CASP8AP2, NRG2, MDGA2, RFTN2, MBNL3, SYNGR1, DCLK2, C1QC, KCNH5, KCNMB3, RAD51B, UTP25, MOSMO, GLTP, CDH23, POGLUT3, UBALD1, GSTA4, STUM, ANKFY1, TRIM58, PAXBP1, B3GALNT2, UBASH3B, PPIE, LRRC4B, HBS1L, LHFPL6, SLC44A1, P2RY6, FBXW7, ILF2, MAPKBP1, LRPPRC, ARHGAP26, PTPRF, GAB2, CLDN25, FDPS, LDHB, CFAP69, MYO15B, ANKH, CLTCL1, ASTN2, SH3PXD2A, RAB11B, MED22, NOP2, GABRD, CEP192, MYOZ1, ST8SIA3, ANAPC13, ODAD4, PIK3AP1, ZNF326, XPOT, NUP98, GET3, RHEB, NOG, STIM2, KLF15, SAR1A, SLC16A14, HSD17B12, DGKI, MPP3, ADGRL3, IFIH1, BAZ2B, DCAF12L2, LEP, MC4R, TP53BP1, ALPK3, MYO6, ERG28, FKTN, EBF1, NPAS3, HCAR1, POFUT3, PRDM2, RNF207, MRNIP, RPS6KA1, CWF19L1, COMMD10, FOXRED2, CHD9, UBE2O, AKR1C1, MGAT4C, PCMTD1, CARD11, GSTO2, OPRL1, TEX29, PHF11, MFSD2A, HDAC6, MAP3K10, GRIA4, SNAPC4, ELP1, RIC8B, EXOC6B, MAGI2, NDUFS2, ZFYVE9, ATP8B1, FXYD7, LTBP3, RNF166, IFT46, FBXL17, ABCC8, ST3GAL1, SIK3, GPN3, AASDH, FARP2, JAK1, WASL, RDH12, ADAM19, CHCHD6, PLTP, CCDC51, PARP1, AFF3, ING5, AP2A2, RUVBL2, STAU2, ERBB4, SLC8A2, GID4, ACSBG1, NRXN2, DNER, PCNP, RASSF2, GPR4, FRY, CEACAM5, CBX7, NSD1, STARD10, SMIM11, PCBD2, SPRY2, ATF7IP, SPART, UBE3C, SPATA7, PRKAG2, NPTXR, SRGAP3, CYFIP2, TF, SYNE1, ABCB8, CHMP5, CETN2, GPRIN1, XBP1, SYT12, MGAT1, ARIH1, PKNOX2, PGAM4, NCOR2, PAX5, CYTH3, KSR2, HBP1, GREM1, FUCA2, DTNA, ATP6V0A1, CACNA1E, CCDC40, SPMIP9, FCRL3, TDRD10, ZEB2, LNPK, CST3, MARCHF3, EPB41L1, ERCC6, RABEPK, FOXA1, PPP4R3B, CACNA2D3, ITPKC, MKLN1, MPPED2, ARHGAP12, DCC, SIMC1, POSTN, RGS6, NUDT16L1, NRG1, C5orf22, TTC17, SLC6A7, IER5L, ARRB1, ACER3, PCSK2, INTS6, CHD3, BCOR, COMMD1, MRPS12, SGCB, SZT2, CBX5, PRDM14, CUX1, ALK, ESYT1, SERPINF1, IFT56, ZFP64, CDKL1, ANGEL1, DIPK1A, DNMBP, STAT1, TCF20, GTF2F2, ARPIN-AP3S2, TTLL7, XRCC4, TSC22D4, ZNF521, KLHDC4, ACTN1, ADGRB3, GRB14, FRMD3, ATP6V1E1, DAPK1, HS6ST1, CASK, UTP14C, CTDSPL, MGMT, SGSM2, HSPA4L, SLC17A7, MMP15, MFN1, HSD3B1, NSMCE1, PDLIM5, ARPP21, RRBP1, RASAL2, RPAIN, PDCD6, GNAI2, NRP1, CHMP4A, PWP1, HNRNPL, HIPK2, RYR3, RHBDD1, NR3C2, SLC25A13, SREK1IP1, DBT, FYCO1, ADAMTS18, PRKG1, DTL, FCMR, AGMAT, HSPA12A, SYT7, HCFC1R1, CCDC74B, NT5C2, POGZ, COG5, EIPR1, RAP2C, TOX, MARCKSL1, C20orf203, ATR, MREG, SLC20A2, UNC5CL, CLASRP, SRCIN1, SWAP70, NSUN4, LDB1, SLC2A12, SLC33A1, PPP3CA, SCAMP5, ARF3, KDM4C, ST3GAL5, USO1, VPS41, TNK2, MAD1L1, ZNF184, PIGH, TTC27, ABLIM2, CTSB, SLC25A44, MAP3K12, TAB1, PHF20, TRPM3, EVA1B, FEZ2, DRAM1, PLEC, ACAP3, CTDSP1, SDC3, KCNJ3, CADPS, RIMS2, HDAC5, PLCB2, PLEKHA5, P2RX4, APC, EPM2A, TRIM11, ZNF546, STK39, DES, ANK2, SPPL2B, CCDC191, ACSS2, RAPGEF3, MRPL42, MTX3, GRIN2C, CTBP1, SERTM2, AKR1A1, IL27RA, SEPTIN7, NUBPL, DMAC2L, TMEM232, HIPK1, ABL2, MYOM1, BSDC1, EXOSC2, DOCK7, TM9SF3, VIM, TNNC2, DDTL, TMEM183A, MAST2, DPYSL3, OXSR1, GOLGA4, RAB5C, TRPM6, MAPK8IP1, CALN1, SYTL4, ELFN2, RILPL1, TLNRD1, GNAI1, PLEKHH1, PKD1, SPOCK2, CATSPERB, RXFP1, TIMM10B, LDLRAP1, RAPGEF4, GTF2IRD1, TMEM196, AATF, AGRP, URGCP, TMED3, RBX1, PPP3CC, RGS3, EFR3B, XAGE5, KSR1, IRAG1, FAM171A1, METTL21A, IFT80, ADORA2B, HEATR9, CLMN, RPGRIP1L, ARHGEF28, MYEF2, HM13, AFAP1L1, SPOCK1, OR4F29, PLXDC2, ARPC2, ADAM22, NHLRC3, ATG4D, KIF1B, NKTR, PRKDC, ST8SIA5, SEPTIN9, ZDHHC16, SGSM1, KRTAP5-9, KAT8, RLIM, MAP2K5, ABHD2, SGIP1, NIPAL2, ELMOD1, NAT9, MAGI1, CLMP, VEZT, KIF12, TMEM54, MTMR7, AIF1L, SSX2IP, NLRC5, FAM114A2, FAM135A, MSI2, IRAG2, ALG13, MTCH1, ZBTB7A, PPFIBP1, CPVL, KLF9, CAPRIN1, RALYL, PGRMC1, ADCY2, TMPRSS15, IPPK, ZNF652, CRACDL, IRAK1, ERGIC1, NPLOC4, PSENEN, FAM111A, DOCK10, MALSU1, LARP1, MOCS1, SYCP3, ARNT, GCNT2, MTPAP, MRE11, GRIK5, TOB2, CYB5D1, RPL14, ABLIM1, RASA2, SMARCD3, ZNF853, NLK, BYSL, VPS54, TBC1D16, ZMIZ1, TNFAIP1, R3HCC1, EML2, FUT8, PLGRKT, SLC35F3, DPYS, SEMA3D, ST3GAL3, ATP11B, EYA2, NF1, AZI2, ANKRD33B, KIAA1671, AAK1, XRCC6, MOB3B, ATXN1, HNRNPH1, TAFA5, ARID5B, AGAP1, PEX26, ELL2, PTCHD4, NAAA, SPG21, HTR4, ITFG1, CDKN1A, HECW2, NEK11, ZNF431, USP25, KLHL3, AMBRA1, TCF4, GSK3B, ZNF385C, YBX3, CCDC91, USP6NL, DPYSL2, CPLANE2, CDRT15L2, CAPN10, PSMD1, ZFYVE16, SLC10A7, PTPRC, PITPNM2, PGM1, GPRC5B, SOX13, RPE, EIF6, SMAD6, AKAP7, TMOD2, SLC7A11, POLQ, UBE2B, FBXW4, TUBA1C, MACC1, TRPV3, MTHFD1L, SEC14L2, PRPSAP2, LARS2, LIMA1, IQCB1, ZNF552, EFHD1, IL12A, CEP97, COL4A4, GPATCH2L, SRGAP2, PHF19, AGPS, ZMIZ2, TRIO, UQCC1, JAKMIP2, MOV10, ELF2, ZNF551, CSNK1G1, ZNF717, ZSCAN5A, EDEM2, BTLA, ATP2B2, FER1L5, TRIM16, MACF1, MEF2A, RUNX2, POLR2H, TM4SF20, TMEM184B, PRKCI, DOP1B, NPDC1, FRMD5, TENT5D, RIPOR1, HDAC8, MAPKAP1, PDE8A, SLC25A48, MLH1, TACC2, PMFBP1, JAKMIP1, ARHGEF3, CEP295, FAM168A, PARP16, SPECC1L, MYH1, NCALD, IFNGR1, TMEM132D, SRRM1, FMNL2, VDAC1, TRAF3, MFAP4, SNX8, MINDY3, HTATIP2, UCP3, KLF2, RHCG, GRAMD4, ARHGEF17, APOOL, SHROOM4, GBF1, USP34, OCIAD2, INO80
Column: gb-2014-15-1-r5-S1.xlsx-supplementary_table_6-gene

Genes (9): GRIK2, COPA, GRIA4, GRIA2, CACNA1D, CADPS, FLNA, GRIA3, C1QL1
Column: gb-2014-15-1-r5-S1.xlsx-supplementary_table_7-gene_1

Genes (24): DACT3, BLCAP, ADARB1, PUM2, IGFBP7, COPA, GRIA4, COG3, CACNA1D, APOB, GRIK2, GRM4, UNC80, C1QL1, GRIK1, GRIA2, CYFIP2, TSHZ2, CADPS, KCNA1, SON, NOVA1, FLNB, TMEM63B
Column: gb-2014-15-1-r5.pdf-2-Gene

Genes (6): GRIA3, GABRA3, FLNA, SLC9A6, AZIN1, HTR2C
Column: gb-2014-15-1-r5.pdf-3-PCMT1

Paper: PMC4053846
